Paper: PMC10107402
Source: Rummagene, which extracts columns of genes from supplementary tables. Genes are given as human symbols even where the study used another organism, and not in the table's order.

Column: v1.xml-Table_1-Gene
Genes (13): BARD1, GYPC, TONSL, SUPT16H, SELENOP, APBA2, NDN, SSRP1, FGFBP1, SPRR1A, COX7A1, NMU, HPGD
